Paper: PMC6587464
Gene lists read by software from the paper's tables and supplementary files (Rummagene). Names were converted to human gene symbols, whatever the organism studied; row order is not kept.

Column: AJH-94-93-s011.docx-0-Supplementary_Table_S1_Primer_sequences_for_mRNA_expression_analysis_1
Caption: was performed using specific primers for the 28 GPI‐anchor synthesis genes (Supporting Information Table **S1**)  Supplementary Table S1 Primer sequences for mRNA expression analysis  Click here for additional data file
Genes (28): DPM1 DPM2 DPM3 GPAA1 MPDU1 PGAP1 PGAP2 PGAP3 PIGA PIGB PIGC PIGF PIGH PIGK PIGL PIGM PIGN PIGO PIGP PIGQ PIGS PIGT PIGU PIGV PIGW PIGX PIGY PIGZ
